Paper: PMC4875640
Source: Rummagene, which extracts columns of genes from supplementary tables. Genes are given as human symbols even where the study used another organism, and not in the table's order.

Column: 12868_2016_Article_260.nxml--Unnamed_1
Caption: Expression of genes that were changed with a fold change greater than **1**  Upstream regulators in hypothalamus after ip injection with TNFα and IL-6TNF + IL-6 highIFNGTGFB1TGFBR1SRFMKL1SMAD7
Genes (10): ALDH1A2 IFNG IL6 IRF3 MRTFA SRF STAT1 TGFB1 TGFBR1 TNF

Column: 12868_2016_Article_260.nxml--Unnamed_2
Caption: Expression of genes that were changed with a fold change greater than **1**  Upstream regulators in hypothalamus after ip injection with TNFα and IL-6TNF + IL-6 highIFNGTGFB1TGFBR1SRFMKL1SMAD7
Genes (9): CEBPB IFNG IKBKG IL6 IRF3 PARP9 PRL SMAD7 TGFBR1

Column: 12868_2016_Article_260.nxml--Unnamed_3
Caption: Expression of genes that were changed with a fold change greater than **1**  Upstream regulators in hypothalamus after ip injection with TNFα and IL-6TNF + IL-6 highIFNGTGFB1TGFBR1SRFMKL1SMAD7
Genes (14): ALDH1A2 CEBPB IFNG IKBKG IL6 IRF3 MRTFA PARP9 PRL SMAD7 SRF STAT1 TGFB1 TGFBR1

Column: 12868_2016_Article_260.nxml--Unnamed_4
Caption: Expression of genes that were changed with a fold change greater than **1**  Upstream regulators in hypothalamus after ip injection with TNFα and IL-6TNF + IL-6 highIFNGTGFB1TGFBR1SRFMKL1SMAD7
Genes (13): ALDH1A2 CEBPB IFNG IKBKG IL6 IRF3 MRTFA PARP9 PRL SRF STAT1 TGFB1 TGFBR1

Column: 12868_2016_Article_260.nxml--Unnamed_5
Caption: Expression of genes that were changed with a fold change greater than **1**  Upstream regulators in hypothalamus after ip injection with TNFα and IL-6TNF + IL-6 highIFNGTGFB1TGFBR1SRFMKL1SMAD7
Genes (6): IFNG MRTFA SMAD7 SRF TGFB1 TGFBR1
